Source: Rummagene, which extracts columns of genes from supplementary tables. Genes are given as human symbols even where the study used another organism, and not in the table's order.

Genes (6): CRYBG1, CD82, ST7, MMP11, DENND2B, SDCBP
Column: main.pdf-4-Others

Paper: PMC8252723
